Source: Rummagene, which extracts columns of genes from supplementary tables. Genes are given as human symbols even where the study used another organism, and not in the table's order.

Genes (241): ABL1, ABL2, ACSL6, ADAR, AFF1, AFF4, ASXL1, BCL11B, BCL2, BCL7A, BCR, BLNK, BMX, BTLA, CALR, CARD11, CBFB, CCND1, CCND2, CCND3, CCNE1, CD244, CD247, CD274, CD276, CD28, CD3D, CD3E, CD3G, CD5, CD6, CD7, CD79A, CD79B, CD8A, CD8B, CDC42, CDCA7, CDK6, CDKN2A, CDKN2B, CEBPA, CHD2, CIITA, CREBBP, CRKL, CSF1R, CSF2, DDB1, DEK, DNMT3A, DNTT, EBF1, EMD, EP300, EPOR, ERG, ETS1, ETV6, EZH2, FAT1, FBXW7, FGA, FGFR1, FGG, FLT3, FLT3LG, FOXP1, FYN, GATA1, GATA2, GATA3, GNB1, GNLY, GTF2I, HCK, HHEX, HMGA1, HMGN1, HOXA10, HOXA11, HOXA13, HOXA5, HOXA7, HOXA9, HOXB3, HOXC11, HOXD13, HRAS, IDH1, IDH2, IFITM1, IFNG, IGF1R, IKZF1, IKZF2, IKZF3, IL2, IL2RA, IL3, IL4, IL6ST, IL7, IL7R, IRF4, IRF7, IRF8, ITGAM, ITGAX, ITGB2, ITK, JAK1, JAK2, JAK3, KDM6A, KIT, KMT2A, KRAS, LCK, LMO1, LMO2, LPP, LYL1, MBNL1, MDM2, MECOM, MEF2D, MEN1, MITF, MLLT1, MLLT10, MLLT3, MN1, MPL, MYB, MYC, MYD88, MYH11, NAMPT, NCKIPSD, NOTCH1, NOTCH2, NPM1, NPM3, NR3C1, NR4A3, NRAS, NSD2, NSD3, NT5C2, NTRK3, NUP98, PAK1, PAX2, PAX3, PAX5, PCM1, PDCD1, PDGFRA, PDGFRB, PHF6, PHOX2B, PIK3CD, PIK3CG, PKNOX1, PLAG1, PML, PRDM16, PRF1, PRKCD, PTEN, PTPRC, RAC2, RAD51B, RAF1, RARA, RB1, RHOH, RPS6KA2, RUNX1, RUNX1T1, RUNX2, SBDS, SET, SETBP1, SF1, SF3B1, SGK1, SH2B3, SKI, SMARCA4, SMC1A, SMO, SOCS1, SOX11, SOX4, SPI1, SPIB, SRSF2, SRSF3, STAG2, STAT3, STAT5B, STAT6, STIL, SUZ12, TAL1, TAL2, TCF3, TCF7, TCF7L2, TENT5C, TET2, THPO, TLX1, TNF, TNFRSF11A, TNFRSF13B, TNFRSF13C, TNFRSF17, TNFRSF9, TNFSF11, TOP1, TP53, TPM3, TRAF3, TRIB2, TYK2, TYROBP, U2AF1, UBE2A, USP6, WAS, WT1, XPO1, ZAP70, ZBTB16, ZBTB7A, ZMYM2, ZNF384, ZRSR2
Column: mmc2.xlsx-Major_Cancers_4GPT-Table_S2_Marker_genes_of_major_cancer_types_at_time_1_related_to_STAR_Methods

Genes (173): ABL1, ALDH1A1, ANPEP, APLNR, ARPP21, ASXL1, ATP2B4, AXL, BCL11A, BCL2, BCL6, BCR, BLNK, BMI1, BTK, CASP8, CBFB, CBL, CCND1, CD19, CD22, CD33, CD34, CD38, CD3E, CD5, CD7, CD79A, CD99, CDK6, CDKN2A, CEBPA, CHD2, CLCF1, CXCR4, DCLK1, DNASE1, DNMT3A, DNTT, EEF1A1, EGR1, ELANE, EPHB6, ERG, ETV6, EZH2, FAS, FBLN1, FGFR1, FLT3, FMC1, FOXO1, FOXP1, FUT4, GATA2, GATA3, GFI1, GLT1D1, H2AX, HDAC2, HLA-DRB1, HNRNPK, HOXA9, IDH1, IDH2, IGH, IKZF1, IL2RA, IL3RA, IL7R, JAK2, KDM6A, KIT, KITLG, KLF4, KMT2A, KRAS, LAMC1, LAPTM5, LCK, LHX2, LILRB1, LMO1, LMO2, LYL1, LYN, MCL1, MECOM, MED12, MEF2C, MEIS1, MEN1, MET, MME, MPL, MS4A1, MUTYH, MYB, MYC, MYO18A, NCAM1, NECTIN2, NEDD9, NOTCH1, NPM1, NPM3, NRAS, NT5C2, OGG1, PAX5, PDCD1, PDGFRA, PDLIM7, PHF6, PNPLA3, POU2AF1, PRDM1, PTEN, PTPN11, RAG1, RAG2, RANBP17, RARA, RASSF1, RB1, RBM15, RELA, RHOA, RUNX1, SATB1, SEMA7A, SEPTIN5, SETBP1, SF3B1, SH2B3, SLC67A1, SMAD4, SMARCA4, SOCS1, SOX4, SPI1, SRC, SRSF2, STAG2, STIL, TAL1, TCF3, TCL1A, TENT5C, TET1, TET2, TLR4, TNFRSF13B, TNFRSF4, TP53, TP73, TRAF3, TSHR, TSPAN6, TYK2, UBASH3B, VAV1, VEGFA, VPS13B, WT1, XPO1, ZAP70, ZBTB16, ZC3HAV1, ZEB2, ZFHX3, ZNF384, ZNF521
Column: mmc2.xlsx-Major_Cancers_4GPT-Unnamed_1

Genes (199): ABL1, ABL2, AKT1, ANPEP, APAF1, ASXL1, ATM, ATR, BAD, BAK1, BAX, BCL11A, BCL11B, BCL2, BCL6, BCOR, BCR, BID, BRCA1, BRCA2, CASP3, CASP8, CASP9, CBFB, CBL, CCND1, CCND2, CCND3, CCR7, CD14, CD19, CD2, CD200, CD22, CD24, CD244, CD274, CD33, CD34, CD36, CD38, CD4, CD7, CD79A, CD79B, CD8A, CD96, CDK4, CDK6, CDKN1A, CDKN2A, CDKN2B, CEBPA, CLEC4C, CREBBP, CRLF2, CTLA4, CX3CR1, CXCL12, CXCR4, DNMT3A, DNTT, DUX4, E2F1, EBF1, EGR1, EGR2, EP300, EPOR, ETS1, ETV6, ETV7, EZH2, FANCA, FBXW7, FCGR1A, FCGR3A, FLI1, FLT3, FLT3LG, FUT4, GATA1, GATA2, GATA3, HAVCR2, HLA-DRA, HOXA10, HOXA5, HOXA7, HOXA9, HOXB3, HOXB4, HOXD4, ICAM1, IDH1, IDH2, IDH3A, IGLL1, IKZF1, IL1RAP, IL2RA, IL3RA, IL7R, IRF4, IRF8, ITGA4, ITGA6, ITGAM, ITGAX, JAK1, JAK2, KIT, KMT2A, KRAS, LAG3, LCK, LMO2, LYL1, LYN, MAF, MAPK1, MAPK14, MCL1, MEF2D, MEIS1, MLH1, MME, MPL, MPO, MS4A1, MSH2, MTOR, MYB, MYC, MYH11, NCAM1, NFATC1, NFATC2, NFATC3, NFATC4, NFKB1, NOTCH1, NPM1, NRAS, NRP1, PAX5, PBX1, PDCD1, PDCD1LG2, PHF6, PIK3CA, PIK3CD, PTEN, PTPN11, PTPRC, RAD51, RB1, REL, RELA, RELB, RUNX1, RUNX1T1, RUNX2, RUNX3, SELL, SELP, SF3B1, SLAMF1, SLAMF7, SMAD4, SMC1A, SP1, SPP1, SRSF2, STAT1, STAT3, STAT5A, STAT5B, STAT6, SUZ12, SYK, TAL1, TCF3, TET1, TET2, TFRC, TIGIT, TLX1, TLX3, TP53, TP63, TP73, U2AF1, VCAM1, VPREB1, WT1, ZAP70, ZNF384, ZRSR2
Column: mmc2.xlsx-Major_Cancers_4GPT-Unnamed_2

Genes (200): ABL2, AFF1, AFF4, AKT1, AKT2, AKT3, ANPEP, ASXL1, ATM, ATRX, AXL, BAD, BAX, BCL11A, BCL2, BCL2L1, BCL2L11, BCL3, BCL6, BCOR, BCORL1, BIRC3, CALR, CASP8, CBFB, CBL, CCND1, CCND2, CD19, CD2, CD22, CD33, CD34, CD38, CD4, CD5, CD52, CD7, CD79A, CD79B, CD8A, CD8B, CEACAM8, CEBPA, CEBPB, CREBBP, CRK, CRKL, CRLF2, CSF1R, CSF3R, CSK, DNMT3A, DNTT, EBF1, EP300, ETV6, ETV7, EZH2, FAS, FASLG, FCGR1A, FCRL1, FCRL2, FCRL3, FCRL5, FGR, FLI1, FLT3, FUT4, GATA1, GATA2, GFI1, HCK, HOXA10, HOXA11, HOXA13, HOXA7, HOXA9, HOXB2, HOXB3, HOXB4, HOXB5, HOXB6, HOXB7, HOXB8, HOXC6, HOXC8, HRAS, IDH1, IDH2, IKBKG, IKZF1, IKZF2, IKZF3, IL2RA, IL3RA, IL7R, IRF4, IRF8, ITGAE, ITGAL, ITGAM, ITGAX, ITGB3, JAK1, JAK2, JAK3, KIT, KMT2A, KRAS, LEF1, LEPR, LMO1, LMO2, LMO3, LMO4, LYL1, LYN, MAP2K1, MAPK1, MAPK14, MAPK3, MAPKAPK2, MDM2, MDM4, MECOM, MED12, MEF2C, MEIS1, MERTK, MLLT1, MLLT10, MLLT3, MME, MN1, MPL, MS4A1, MTOR, MYC, MYD88, NCAM1, NF1, NFE2, NFE2L2, NFKB1, NFKB2, NOTCH1, NOTCH2, NPM1, NRAS, NUP98, PARP1, PAX5, PHF6, PIK3CA, PIK3CD, PIK3R1, PIK3R2, PIM1, PIM2, PIM3, POT1, PTEN, PTK2, PTPN11, PTPRC, RAG1, RAG2, RELA, RHOH, RICTOR, RPTOR, RUNX1, RUNX1T1, RUNX3, SF3B1, SOCS2, SOCS3, SPI1, SRC, SRSF2, STAG2, STAT5A, STAT5B, TAL1, TCF3, TCF4, TET2, TNFAIP3, TP53, TYRO3, U2AF1, VPREB1, VPREB3, WT1, XIAP, XPO1, ZAP70, ZRSR2
Column: mmc2.xlsx-Major_Cancers_4GPT-Unnamed_3

Genes (197): ABL1, ABL2, ABLIM1, ACP3, ADAM12, ADO, AKR1B1, AKT1, ALDH1A1, AMPD3, ANXA1, AR, ARID1A, ATM, ATR, AURKA, AURKB, AXIN1, BAG1, BAX, BCL2, BCL2L1, BHLHE40, BIRC2, BIRC5, BMI1, BMPR1A, BRCA1, BRCA2, BRIP1, CA12, CALB2, CALD1, CASP3, CCN6, CCND1, CCND2, CCND3, CCNE1, CCNE2, CD274, CD44, CDC25C, CDH1, CDK4, CDKN1B, CDKN2A, CEP55, CHEK2, CLDN7, COL1A1, CTNNB1, CXCR4, CYP19A1, CYP1A1, CYP1B1, CYP2D6, CYP3A4, DAPK1, DLG5, DLL1, E2F1, EGFR, ENO1, EPCAM, EPHA2, ERBB2, ERBB3, ERBB4, ERCC1, ESR1, EZH2, FAS, FASN, FGFR1, FGFR2, FLT1, FOXA1, FZD7, GATA3, GH1, GSK3B, GSTM1, GSTP1, GSTT1, GUCY1A1, HDAC1, HERC5, HHIP, HIF1A, HPSE, HRAS, IFI27, IGF1R, IKBKE, IL17RB, IL1A, IL6, ILK, IRS1, JAK2, JUN, KIF14, KIT, KRT14, KRT5, MAPK1, MAPK14, MAPK3, MDM2, MDM4, MELK, MET, MGMT, MKI67, MLH1, MMP2, MMP9, MRE11, MSH2, MT-CO2, MUC1, MUC16, MXI1, MYC, NAT1, NCOA3, NCOR1, NF1, NME1, NOTCH1, NQO1, ORC6, PACSIN2, PALB2, PARP1, PCNA, PDGFRA, PGR, PIK3CA, PIK3R1, PLAU, PLK1, PRKDC, PRL, PTEN, PTGIS, PTGS2, PTK2, RAD21, RAD50, RAD51, RARB, RB1, RBX1, RERG, RUNX1, RUNX2, SCUBE2, SERPINB5, SHC1, SLC2A1, SLC39A6, SMAD4, SMUG1, SNAI1, SOD2, SPARC, SRC, SYK, SYP, TACSTD2, TFF1, TFF3, TGFB1, TGFBR2, THBS1, TIMP1, TIMP3, TNF, TOP2A, TP53, TP73, TRAF4, TWIST1, TXN, TYMS, UBE2C, USH2A, VEGFA, VIM, WNT1, XBP1, XIAP, XPA, XRCC1, YBX1
Column: mmc2.xlsx-Major_Cancers_4GPT-Unnamed_4

Genes (199): ACACA, ACLY, ADAM12, ADAM17, ADAM23, AKT1, ALDH1A1, APC, AREG, ATM, AURKA, AXIN1, AXIN2, BGN, BRCA1, BRCA2, BRIP1, BUB1, BUB1B, CA9, CCNB1, CCNB2, CCND1, CD163, CD19, CD274, CD3E, CD4, CD68, CD79A, CD8A, CDH1, CDH2, CDH3, CDH5, CDK1, CDK2, CDK4, CDK6, CDKN1B, CDKN2A, CDKN2B, CEBPA, CEBPB, CEP55, CHEK2, CLDN1, CLDN4, CLDN7, COL1A1, COL3A1, COL4A1, COL5A1, CST6, CTLA4, CTNNB1, CXCL8, DCN, DVL1, DVL2, EGF, EGFR, EIF4E, EIF4EBP1, EPCAM, ERBB2, ERBB3, ESR1, ETS1, ETV4, ETV5, FASN, FGF1, FGF2, FGFR1, FGFR2, FN1, FOXA1, FOXM1, FOXP3, FZD1, FZD7, G6PD, GATA1, GATA2, GATA3, HIF1A, HK2, HSP90AA1, HSP90AB1, HSPA1A, IL6, ITGA6, ITGB1, ITGB4, JAK2, KLF4, KRT17, KRT5, LDHA, LEF1, LGR5, LOX, LOXL2, LUM, MAP2K1, MAP2K2, MAPK1, MAPK14, MAPK3, MCM2, MCM4, MCM6, MDM2, MDM4, MET, MKI67, MMP1, MMP11, MMP14, MMP2, MMP3, MMP7, MMP9, MTOR, MUC1, MUS81, MYBL2, MYC, NANOG, NBN, NFATC1, NFATC2, NFKB1, ORC1, PCNA, PDCD1LG2, PDGFRA, PDGFRB, PDHA1, PDPK1, PGR, PIK3CA, PIK3R2, PLAU, PLAUR, PLK1, PLK4, POU5F1, PRKAA1, PRLR, PROM1, PTEN, RAD50, RAD51, RB1, RELA, ROR1, ROR2, RPS6KB1, RUNX1, RUNX2, RUNX3, S100A7, S100P, SALL4, SCD, SDC1, SDC2, SERPINE1, SERPINE2, SLC16A3, SLC2A1, SNAI1, SNAI2, SOX2, SPARC, SPI1, STAT3, TCF7, TFF1, TFF3, THBS1, THBS2, TK1, TNC, TNF, TOP2A, TP53, TWIST1, TYMS, UBE2C, VEGFA, VIM, WNT1, WNT3A, XBP1, ZEB1, ZEB2
Column: mmc2.xlsx-Major_Cancers_4GPT-Unnamed_6

Genes (198): AGR2, AKT1, ALDH1A1, ALDH1A3, ANXA1, ANXA2, APC, AR, ATM, ATR, AURKA, AURKB, AXIN1, AXL, BCL2, BCL2L1, BIRC5, BRAF, BRCA1, BRCA2, BRIP1, CAV1, CAV2, CCNA2, CCNB1, CCND1, CCND3, CCNE1, CD24, CD44, CDH1, CDH3, CDK2, CDK4, CDK6, CDKN1A, CDKN2A, CDKN2B, CHEK1, CHEK2, CLDN3, CLDN4, CLDN7, COMT, CTNNB1, CXCR4, CYP19A1, CYP2D6, DLL1, DLL4, DUSP4, DUSP6, E2F1, E2F3, E2F4, E2F5, E2F7, E2F8, EGFR, EIF2S1, EIF2S2, EIF3B, EIF3E, EIF4E, EIF4EBP1, EIF4G1, ELK1, EPCAM, ERBB2, ERCC1, ERCC2, ESR1, ESR2, FANCD2, FANCI, FGFR1, FGFR2, FN1, FOS, FOSL1, FOXA1, FOXC1, FOXC2, FOXM1, GATA3, GSTP1, HDAC1, HDAC2, HDAC3, HES1, HES5, HEY1, HIF1A, HRAS, IGF1R, IGF2, IL6ST, JAG1, JUN, KIT, KRAS, KRT14, KRT17, KRT18, KRT5, KRT8, LMNA, LRP6, MAML1, MAML2, MAML3, MAP2K1, MAP2K2, MAP3K1, MAPK1, MAPK3, MDM2, MET, MMP11, MMP13, MMP2, MMP7, MMP9, MTOR, MUC1, MYC, NF1, NF2, NOTCH1, NOTCH2, NOTCH3, NRAS, OSMR, PALB2, PDGFB, PDGFRB, PGRMC1, PIK3CA, PLAU, PLK1, PLK3, PROM1, PTEN, RAD51, RAD52, RARA, RB1, RBM10, RBM5, RET, RICTOR, ROR1, ROR2, RPS6, RPS6KB1, RPS6KB2, RUNX2, S100A4, S100A7, S100A8, S100A9, SERPINE1, SF3B1, SMAD3, SMAD4, SNAI1, SNAI2, SOX10, SOX11, SOX2, SOX9, SPRY2, STAT1, STAT3, STAT5A, STAT5B, STAT6, STK11, TCF7L2, TGFBR1, TGFBR2, TIMP1, TIMP2, TOP2A, TP53, TWIST1, U2AF1, VEGFA, VEGFC, VIM, WNT1, WNT3A, WNT5A, XIAP, XRCC1, XRCC3, ZEB1, ZEB2
Column: mmc2.xlsx-Major_Cancers_4GPT-Unnamed_7

Genes (191): ABL1, ABL2, AKT1, ALK, ANK2, APOBEC3B, AR, ARID1A, ARID1B, ASXL1, ATM, AURKA, AURKB, AXL, BAP1, BCL2, BCL6, BIRC2, BIRC3, BIRC5, BRCA1, BRCA2, BTK, CARD11, CASP8, CASP9, CAV1, CBL, CCND1, CCND2, CCNE1, CD274, CD44, CDC42, CDK12, CDK2, CDK4, CDK6, CDKN1A, CDKN1B, CDKN2A, CDKN2B, CHEK1, CHEK2, CISD1, COL1A1, COL1A2, CREBBP, CTNNB1, CUL3, CXCL12, CXCL8, CXCR4, CYLD, DAB2IP, DDR2, E2F3, EGFR, EP300, ERBB2, ERBB3, ERCC2, ESR1, EZH2, FADD, FAS, FGF10, FGF19, FGF23, FGF3, FGF4, FGFR1, FGFR3, FGFR4, FLT3, FN1, FOS, FOXO1, GADD45A, GATA3, HDAC1, HDAC2, HDAC3, HGF, HMGA2, HRAS, HSP90AA1, ICAM1, IDH1, IKBKE, IKZF1, IL6, ILK, IRF1, IRF3, ITGA5, JAK2, JUN, KDM6A, KEAP1, KIF20B, KIT, KRAS, LOX, MAP2K1, MAPK1, MAPK3, MAPK8, MCL1, MDM2, MDM4, MET, MKI67, MMP2, MMP9, MRE11, MTAP, MTOR, MYBL2, MYC, MYD88, NBN, NCOR1, NFE2L2, NFKB1, NOTCH1, NOTCH2, PAK1, PDGFRA, PDGFRB, PDPK1, PGR, PIK3CA, PIK3CB, PLAU, PLAUR, PPARG, PPM1D, PSIP1, PTEN, PTGER4, RAC1, RAD21, RAD50, RB1, RELA, RELB, RET, RHOA, RIPK1, ROCK1, ROS1, RUNX1, RXRA, SERPINE1, SF3B1, SFRP4, SKP2, SMAD4, SMARCA4, SNAI1, SNAI2, SOX4, SPARC, SPP1, SRC, SRF, STAG2, STAT1, STAT3, STAT5B, SYK, TEC, TERT, TGFB1, TIMP1, TLR4, TNF, TOP2A, TP53, TRADD, TRAF2, TRAF6, TSC1, TWIST1, VCAM1, VEGFA, VIM, WEE1, XIAP, ZEB1
Column: mmc2.xlsx-Major_Cancers_4GPT-Unnamed_8

Genes (199): AKAP12, AKT1, AKT2, AKT3, ALDH1A1, APC, AR, ARID1A, ARID1B, ATM, ATR, AXIN1, AXL, BAK1, BAP1, BAX, BCL2, BCL2L1, BMI1, BRAF, BRCA1, BRCA2, CASP3, CASP8, CCNB1, CCND1, CCND3, CCNE1, CD274, CD44, CDH1, CDH2, CDK12, CDK4, CDK6, CDKN1A, CDKN1B, CDKN2A, CLDN3, CLDN4, CLDN7, COL1A1, COL3A1, CREBBP, CSNK1A1, CTLA4, CTNNB1, DKK1, DLL1, DLL3, DLL4, DNMT1, DNMT3A, DNMT3B, E2F1, E2F3, EED, EGFR, EP300, EPCAM, ERBB2, ERBB3, ERCC2, EZH2, FAS, FGF2, FGF3, FGF7, FGFR3, FLT1, FLT3, FLT4, FN1, FOXA1, FOXC2, GATA3, GSK3B, HDAC1, HDAC2, HDAC3, HES1, HEY1, HRAS, IDH1, IDH2, IGF1R, INSR, IRS2, JAG1, JAG2, KDM6A, KIT, KLF4, KRAS, KRT14, KRT17, KRT20, KRT5, KRT6A, KRT6B, LAG3, LAMC2, LATS1, LATS2, LIN28A, LIN28B, MAP2K1, MAP2K2, MAPK1, MAPK14, MAPK3, MDM2, MDM4, MET, MLH1, MMP2, MMP7, MMP9, MSH2, MTOR, MUC1, MUC16, MUC2, MUC5AC, MYC, NANOG, NF1, NF2, NOTCH1, NOTCH2, NOTCH3, NOTCH4, NRAS, PBRM1, PDCD1, PDCD1LG2, PDGFA, PDGFB, PDGFRB, PIK3CA, PLAU, PLAUR, PMS2, POU5F1, PPARG, PRKAA1, PRKCA, PRKCB, PTEN, RAF1, RB1, RICTOR, SERPINE1, SFRP1, SMARCA2, SMARCA4, SMARCB1, SMARCC1, SMARCC2, SNAI1, SNAI2, SOX2, SOX4, SOX9, SPP1, STAG2, STK11, STK3, STK4, SUZ12, TEAD1, TEAD2, TERT, TET2, TIMP1, TIMP2, TNFRSF10A, TNFRSF10B, TNFRSF1A, TNFSF10, TP53, TWIST1, TWIST2, UPK1A, UPK1B, UPK2, UPK3A, UPK3B, VEGFA, VEGFB, VEGFC, VIM, WNT1, WNT2, WNT5A, WWTR1, YAP1, ZEB1, ZEB2
Column: mmc2.xlsx-Major_Cancers_4GPT-Unnamed_10

Genes (200): AGO2, AKT1, AKT2, AKT3, ARID1A, ARID2, ATF3, ATM, AXIN1, AXIN2, BAP1, BRAF, BTLA, CAV1, CAV2, CCND1, CCND2, CCND3, CD274, CD44, CDH1, CDH2, CDK4, CDK6, CDKN2A, CHD1, CHD4, CHEK2, COL1A1, COL3A1, COL5A1, COL6A3, CREBBP, CTLA4, CTNNB1, CXCL12, CXCL8, CXCR4, DICER1, DUSP6, DVL1, DVL2, DVL3, E2F3, EGFR, EGR1, ELF3, EP300, EPCAM, ERBB2, ERCC2, ERG, ETS1, ETV1, ETV4, ETV5, FAT1, FGFR1, FGFR2, FGFR3, FLI1, FN1, FOXA1, FOXO1, FOXO3, FZD1, FZD2, FZD4, FZD7, FZD8, GATA2, GATA3, GNAS, GSK3B, HAVCR2, HOXA9, HOXB13, HRAS, ID2, ID3, IDH1, IDH2, IL6, ITGA3, ITGA6, ITGAV, ITGB1, ITGB3, JAK1, JAK2, JAK3, JUNB, KDM6A, KEAP1, KMT2C, KMT2D, KRAS, KRT14, KRT20, KRT5, LAG3, LIN28A, LOX, LRP1B, MAP2K1, MAP2K2, MAPK1, MAPK3, MDM2, MLH1, MMP14, MMP2, MMP7, MMP9, MSH2, MSH6, MUC1, MUC16, MUC4, MYBL1, MYBL2, MYC, NFE2L2, NKX2-1, NOTCH1, NOTCH2, NOTCH3, NOTCH4, NRAS, PAX3, PAX5, PAX8, PBRM1, PDCD1, PDGFRA, PDGFRB, PIK3CA, PLAU, PLAUR, PMS2, PORCN, PTEN, RAB11A, RAB11FIP1, RAB25, RAF1, RB1, RBM10, RICTOR, RPTOR, RSPO3, S100A4, S100A8, S100A9, SETD2, SFRP1, SFRP2, SFRP4, SMAD2, SMAD3, SMAD4, SMARCA4, SMARCB1, SNAI1, SNAI2, SOCS1, SOCS3, SOX10, SOX11, SOX2, SOX4, SOX9, SP1, STAG2, STAT3, STAT5A, STAT5B, SULF1, SULF2, TERT, TIMP1, TIMP2, TNC, TP53, TSC1, TSC2, TWIST1, TWIST2, UPK1A, UPK2, UPK3A, VAMP8, VEGFA, VIM, WNT1, WNT3A, WNT5A, WNT7B, ZEB1, ZEB2
Column: mmc2.xlsx-Major_Cancers_4GPT-Unnamed_11

Genes (201): ACSL5, ACVR2A, ADAM17, ADAM9, AKT1, ALK, ANXA3, APC, APOE, ARID1A, ATM, AURKA, AURKB, AXIN2, AXL, BAX, BCL10, BCL2, BCL9, BIRC2, BMP2, BMPR1A, BRAF, BUB1B, CASP8, CCKBR, CCND1, CCND2, CCNE1, CD44, CDH1, CDK4, CDK6, CDK8, CDKN2A, CDX2, CEACAM5, CEBPA, CEBPB, CHEK1, CHEK2, CSF1R, CTBP2, CTNNA1, CTNNB1, CTNND1, CXCL1, CXCL2, CXCL5, CXCL8, CYSLTR2, DCC, DCLK1, DDR2, DLL1, DNMT3B, DVL2, EDNRB, EGFR, EPB41L3, EPCAM, ERBB2, FAP, FAT1, FBXW7, FGF4, FGFR2, FLT3, FOS, FZD10, FZD7, GATA6, GFRA1, GLI1, GNAQ, GNAS, GPC3, GSK3B, GSTP1, HDAC1, HDAC2, HDAC3, HDAC7, HGF, HOXB7, HRAS, IDO1, IGF1R, IGF2, IL11, IL11RA, IL6, ITGB1, JAK2, JUN, KEAP1, KLF4, KRAS, LAMA5, LGR5, LIN28A, LIN28B, MAPK1, MAPK3, MAPK4, MCL1, MDM2, MET, METTL3, MKI67, MLH1, MMP7, MRE11, MSH2, MSH6, MUC1, MUC16, MUC2, MUTYH, MYC, NANOG, NKD1, NKX2-3, NOTCH1, NRAS, NTRK1, PAX8, PDCD4, PDE4DIP, PDGFRA, PDGFRB, PIK3CA, PIK3R1, PIK3R2, PLAGL2, PLK1, PMS2, PORCN, POU5F1, PPARG, PTCH1, PTEN, PTPRD, RAD50, RASGRP1, RB1, RET, RFC3, RHOA, RHOB, RHOBTB2, RHOC, RNF43, RYK, S100A4, SFRP1, SFRP2, SFRP4, SFRP5, SHH, SMAD2, SMAD3, SMAD4, SMAD7, SNAI1, SNAI2, SOX2, SOX9, SPARC, SRC, STAT3, STAT5B, SYK, TEAD4, TERT, TFF3, TGFB1, TGFB2, TGFB3, TGFBR1, TGFBR2, TGIF1, TGIF2, TIMP3, TNC, TP53, TWIST1, VEGFA, WNT10B, WNT16, WNT2, WNT2B, WNT3A, WNT5A, WNT9B, XIAP, YAP1, YTHDF1, YTHDF2, ZEB1, ZEB2
Column: mmc2.xlsx-Major_Cancers_4GPT-Unnamed_12

Genes (196): AKT1, AKT2, ALCAM, ALDH1A1, ANGPT2, APC, APOBEC3B, ATM, ATR, AURKA, AURKB, AXIN2, BAX, BCL2, BRAF, BRCA1, BRCA2, BUB1, BUB1B, CA2, CA4, CASP3, CCL2, CCL5, CCNA2, CCNB1, CCND1, CCNE1, CD163, CD24, CD274, CD4, CD44, CD68, CD8A, CD8B, CDH1, CDH17, CDK1, CDK4, CDK6, CDKN1A, CDKN1B, CDKN2A, CDX2, CEACAM1, CEACAM5, CEACAM6, CHEK1, CHEK2, CLCA1, CLDN1, CLDN2, CLDN4, CSF1R, CTLA4, CTNNB1, CXCL1, CXCL10, CXCL2, CXCL8, CXCL9, CXCR4, DHFR, DKK1, DLL1, DNMT1, E2F1, E2F2, E2F3, EGFR, ELK3, EPCAM, ERBB2, ERCC1, EZH2, FABP1, FBXW7, FGFR2, FGFR3, FOXM1, FOXP1, FOXP3, GADD45B, GZMB, HAVCR2, HIF1A, IDO1, IL10, IL17A, IL17F, IL23A, IL6, ITGA6, ITGB5, JAG1, KLF4, KLF5, KRAS, L1CAM, LAG3, LGR5, MAD2L1, MAP2K1, MAP2K2, MAPK1, MAPK3, MCM2, MCM3, MCM4, MCM5, MCM6, MCM7, MET, MLH1, MMP7, MMP9, MSH2, MSH6, MTOR, MUC13, MUC2, MUC4, MUC5AC, MUC6, MYC, MYD88, NANOG, NFATC1, NFKB1, NOS2, NOTCH1, NOTCH2, NQO1, NRAS, OLFM4, PARP1, PCNA, PDCD1, PDGFA, PDGFB, PIK3CA, PLK1, PMS2, POU5F1, PRF1, PROM1, PROM2, PTEN, PTGS2, PTTG1, RAF1, RB1, REG1A, REG3A, REG4, RELA, RELB, RFC4, RRM2, S100A4, S100P, SIGLEC15, SLC26A3, SMAD2, SMAD3, SMAD4, SNAI1, SNAI2, SOD2, SOX2, SPP1, STAT1, STAT3, STAT5A, TCF7L2, TERT, TGFB1, TGFB2, TGFBR2, TK1, TLR4, TOP2A, TP53, TWIST1, TWIST2, TYMS, UBE2C, VEGFA, VIM, WNT5A, WNT7B, XPA, XPC, ZEB1, ZEB2
Column: mmc2.xlsx-Major_Cancers_4GPT-Unnamed_14

Genes (280): ABL1, ACTA2, AKT1, AKT2, AKT3, ALDH1A1, ALK, ANGPT2, APC, ARID1A, ARID5B, AURKA, AURKB, AURKC, AXIN2, BCL2, BMP2, BMP4, BMP7, BRAF, BUB1, BUB1B, CASP3, CASP8, CCL2, CCL5, CCNA2, CCNB1, CCNB2, CCND1, CCND2, CCNE1, CCR5, CD274, CD44, CDC20, CDC25A, CDC25C, CDC42, CDCA8, CDH1, CDH17, CDK4, CDK6, CDKN1A, CDKN2A, CENPE, CENPF, CHD7, COL1A1, COL1A2, COL3A1, COL4A1, COL5A1, COL6A3, CREBBP, CTLA4, CTNNB1, CXCL12, CXCL8, CXCR4, DCC, DKK1, DKK2, DKK3, DKK4, DNMT1, DNMT3A, DNMT3B, DUSP6, DVL1, DVL2, DVL3, E2F1, E2F3, E2F7, EFNA1, EFNA5, EFNB2, EGFR, EP300, EPCAM, EPHB2, EPHB3, EPHB4, ERBB2, ERBB3, ERBB4, EZH2, FAP, FBXW7, FGFR1, FGFR2, FGFR3, FN1, FOLR1, FOS, FOXM1, FOXO3, FZD2, FZD3, FZD4, FZD5, FZD6, FZD7, FZD8, GATA6, GNAS, GREM1, GSK3B, HDAC1, HDAC2, HNF4A, HOXA9, HOXB9, HOXC6, HOXD10, HRAS, HSP90AA1, HSP90AB1, HSPA1A, HSPA1B, ICAM1, IDH1, IDH2, IDO1, IFNG, IGF1R, IGF2, IGFBP3, IGFBP5, IL10, IL6, IRF1, IRF5, IRF7, ITGA2, ITGB1, ITGB4, JUN, KDM6A, KIF11, KMT2C, KMT2D, KRAS, KRT20, LAG3, LEF1, LGR4, LGR5, LGR6, LRP1B, LRP5, LRP6, MALT1, MAP2K1, MAP2K2, MAPK1, MAPK14, MAPK3, MAPK8, MAPK9, MCAM, MDM2, MDM4, MET, MLH1, MMP11, MMP13, MMP14, MMP15, MMP16, MMP2, MMP7, MMP9, MSH2, MSH6, MUC2, MUC4, MUC5AC, MYB, MYC, NEK2, NFATC1, NFATC2, NFKB1, NKD1, NKX2-3, NOD2, NOTCH1, NRAS, PAPPA, PDCD1, PDCD4, PDGFRB, PIK3CA, PLAU, PLCG1, PLK1, PLK4, PMS2, PPP2CA, PPP2CB, PPP2R1A, PRC1, PRKCA, PRKCB, PRKCG, PROM1, PTEN, PTPN11, RAC1, RAF1, RASGRF1, RASSF1, RB1, RELA, RHOA, ROBO1, RPS6KB1, RSPO1, RSPO2, RSPO3, RSPO4, SEMA3A, SEMA3E, SEMA3F, SEMA4C, SEMA4D, SERPINE1, SFRP1, SFRP2, SFRP4, SFRP5, SMAD1, SMAD2, SMAD3, SMAD4, SMAD5, SMAD9, SMARCA4, SMARCB1, SNAI1, SNAI2, SOX9, STAT3, STAT5B, SULF2, SYK, TCF7, TCF7L1, TCF7L2, TEK, TERT, TET2, TGFBR2, TIGIT, TIMP1, TIMP2, TLR2, TLR4, TNF, TNFRSF10B, TOP2A, TP53, TPX2, TWIST1, UBE2C, VCAM1, VEGFA, VEGFD, VIL1, VIM, WNT2, WNT2B, WNT3A, WNT5A, ZEB1, ZEB2, ZNF217
Column: mmc2.xlsx-Major_Cancers_4GPT-Unnamed_15

Genes (191): ABL1, ABL2, AKT1, AKT2, AKT3, ALK, APOE, ARHGAP35, ASPM, ATM, ATR, AXL, BAD, BAX, BCL10, BCL2, BCL2L1, BCL2L11, BCL6, BIRC5, BMP4, BMP7, BRAF, BRCA1, BRCA2, CAMK2N1, CASP8, CCND1, CCND2, CCNE1, CD274, CD44, CDC42, CDK1, CDK2, CDK4, CDK5, CDK6, CDKN2A, CDKN2B, CHEK2, CHI3L1, CIC, CREB1, CXCL12, CXCL8, CXCR4, DAPK1, DAXX, DLL3, DNMT3A, EGF, EGFR, EIF4E, ENO2, ERBB2, ERBB3, ERG, EZH2, FAS, FGF2, FGFR1, FGFR3, FLI1, FLT1, FLT3, FOXM1, FOXO3, FOXP1, FUT4, FYN, GAB1, GADD45A, GFAP, GLI1, GRB2, GSK3B, H3-3A, HDAC2, HDAC9, HIF1A, HMGA1, IDH1, IDO1, IGF1R, IL6, INSR, IRS1, ITGB1, JAK2, JKAMP, L1CAM, LCK, LGALS1, LGALS3, LRP1B, MAP2K1, MAPK1, MAPK8, MCL1, MDM2, MDM4, MET, MGMT, MKI67, MMP2, MMP9, MT-CO2, MTAP, MTOR, MYC, NAV3, NCAM1, NF1, NF2, NFIA, NFIB, NFKB1, NFKBIA, NOTCH1, NTRK2, NTRK3, OLIG2, PAK1, PARK7, PCDH15, PDCD1LG2, PDGFA, PDGFB, PDGFC, PDGFRA, PDPN, PEA15, PIK3CA, PIK3R1, PKM, PLAUR, PRKDC, PTCH1, PTEN, PTGS2, PTPN11, PTPRT, PTPRZ1, RAC2, RAD51, RASGRP3, RB1, RBFOX1, RHEB, RPL22, RPS6, RPTOR, RTKN, RYR2, S100B, SEPTIN9, SFRP1, SFRP2, SFRP4, SHH, SLC2A1, SMAD4, SMARCB1, SNAI1, SOCS3, SOX2, SP1, SRC, STAT3, STMN1, SUMO1, SYK, TBK1, TEAD1, TEAD4, TERT, TGFB1, TNF, TOP2A, TP53, TP63, TP73, TWIST1, UBC, VEGFA, VEGFB, VIM, WNT5A, XIAP, YAP1
Column: mmc2.xlsx-Major_Cancers_4GPT-Unnamed_16

Genes (352): ABCA1, ACKR3, ADAM17, ADAMTS1, ADGRG1, AIFM3, AKT1, AKT2, AKT3, ALDH1A3, ANGPT2, ANXA2, APC, APEX1, ARID1A, ARID1B, ARNT, ASCL1, ATM, ATR, ATRX, AURKA, AURKB, AURKC, AXIN1, AXIN2, BAX, BCL2, BCL2L1, BCL6, BIRC5, BMP2, BMP4, BNIP3, BRAF, BRCA1, BRCA2, BRD4, BRIP1, CASP3, CASP7, CASP9, CAV1, CAV2, CBL, CCL2, CCL5, CCNB1, CCNB2, CCND1, CCND2, CCND3, CCNE1, CCR5, CD274, CD44, CD68, CDC20, CDK1, CDK4, CDK6, CDK7, CDKN2A, CHEK1, CHEK2, CIC, CLU, CNP, CPE, CRYAB, CTLA4, CTNNB1, CTSD, CXCL10, CXCL12, CXCL8, CXCR4, DACH1, DCT, DDR1, DLK1, DLL1, DLX2, DMBT1, DNMT1, DNMT3A, DNMT3B, DUSP6, E2F1, E2F2, E2F3, E2F4, EED, EFNA1, EGFL6, EGFR, EGR1, EIF4E, EIF4EBP1, ENO2, EPHA2, EPHA3, EPHB2, ERBB2, ERBB3, ERBB4, ETV1, ETV5, EZH2, FANCD2, FAP, FASN, FAT1, FGF2, FGFR1, FGFR2, FGFR3, FOS, FOXM1, FOXO3, FUBP1, FYN, GADD45A, GAS6, GFAP, GRB2, GSK3B, HAVCR2, HDAC1, HDAC2, HDAC3, HDAC6, HES1, HES5, HIF1A, HIPK2, HMGA2, HOXA9, HRAS, HTRA1, ICOS, IDH1, IGF1R, IGF2, IL10, IL13, IL1B, IL6, ITGA6, ITGAM, ITGB1, ITGB3, ITPKA, JAG1, JAK2, JUN, JUNB, KAT6A, KLF4, KLK6, KRAS, L1CAM, LAG3, LAMA2, LAMC1, LAPTM5, LDHA, LGALS1, LMO2, LRIG1, LTBP1, LYN, MAP2, MAPK1, MAPK14, MAPK3, MAPK8, MBP, MCAM, MCM2, MCM7, MDM2, MEF2C, MELK, MEST, MET, MGMT, MIF, MLH1, MLLT3, MMP14, MMP2, MMP9, MOG, MPZL1, MSH2, MSH6, MSLN, MTHFD2, MYC, MYCN, NANOG, NCOA1, NCOA2, NDRG1, NEFL, NES, NETO2, NEUROD1, NF1, NFE2L2, NFIL3, NFKBIA, NID1, NINJ1, NOTCH1, NOTCH2, NR4A1, NRAS, OLIG1, OLIG2, OSMR, PALB2, PAPPA, PARP1, PARP2, PCNA, PDCD1, PDCD4, PDGFB, PDGFRA, PDGFRB, PDK1, PEX5, PIK3C2B, PIK3C2G, PIK3CA, PIK3R1, PKM, PLAU, PLEKHA5, PLK1, PLP1, PMS2, PNKP, POU3F2, PPP2R1A, PRDM2, PRKCA, PRKCB, PRKDC, PROM1, PSMB5, PTEN, PTK2, PTPN11, QKI, QSOX1, RAC1, RAD51, RAD9A, RASSF1, RB1, RELA, RHOA, RICTOR, RIMS1, RIPK2, RNF43, ROCK1, RORA, RPTOR, RUNX1, RUNX1T1, RUNX2, RUNX3, S100B, SCG2, SDC4, SERPINE1, SF3B1, SFRP1, SGK1, SHC1, SHMT2, SIRT1, SLC1A3, SLC2A1, SMAD2, SMAD3, SMAD4, SMAD7, SMARCA4, SMARCB1, SMARCC1, SNAI1, SNAI2, SNAI3, SNAP25, SOCS3, SOD2, SOS1, SOX10, SOX11, SOX2, SOX4, SOX9, SP1, SPP1, SRC, SRCIN1, SRSF2, STAT1, STAT3, STAT5A, STMN1, STOX1, SUZ12, SYP, TEAD1, TERT, TFAP2C, TFRC, THBS1, TIGIT, TIMM44, TIMP1, TIMP2, TNF, TNFAIP3, TNFRSF1A, TP53, TPX2, TSC1, TSC2, TSHZ2, TUBB3, TWIST1, U2AF1, UBE2C, UBE2D3, VEGFA, VEGFC, VIM, WNK1, WNT3, WNT5A, WNT7B, YAP1, YES1, YWHAZ, ZEB1
Column: mmc2.xlsx-Major_Cancers_4GPT-Unnamed_19

Genes (208): ABL1, ACSL3, AFF1, AFF4, AJUBA, AKT1, ALK, ANAPC1, APAF1, AREG, ARID1A, ATM, ATRX, AURKA, AURKB, BAD, BAX, BCL2, BCL2L1, BCR, BID, BIRC5, BRAF, BRCA1, BRCA2, BUB1, BUB1B, CASP10, CASP8, CBFB, CBL, CCNB1, CCND1, CCND2, CCNE1, CD274, CD40, CD40LG, CDC20, CDC25A, CDC25B, CDC25C, CDC42, CDH1, CDH2, CDK1, CDK4, CDK6, CDKN1B, CDKN2A, CFLAR, CHD1, CHEK1, CHEK2, CIC, CLU, CRTC1, CTLA4, CTNNB1, CUL1, CXCL12, CXCR4, CYCS, CYLD, DAXX, DDIT3, DIDO1, DNMT3A, E2F3, EGFR, ERBB2, ERG, ERRFI1, ESCO2, ETV1, ETV4, ETV5, EWSR1, FADD, FAT1, FBXO11, FBXW7, FGF19, FGF2, FGFR1, FGFR2, FGFR3, FLI1, FLT3, FN1, FOXM1, FOXO1, FUS, GADD45A, GATA1, GATA3, GLI1, HAVCR2, HMGA2, HMGB1, HRAS, IDH1, IDH2, IGF1R, IKBKE, IKZF1, IL10, IL6, IRAK1, IRAK4, IRF4, ITGA5, ITGB1, JAK2, KEAP1, KIT, KMT2C, KRAS, LAG3, LAMA2, LGALS1, MAD2L1, MAML2, MAP3K7, MAPK1, MDM2, MET, MGA, MLLT1, MMP2, MMP9, MPL, MTOR, MYC, MYCN, MYD88, NF1, NFE2L2, NKX2-1, NOTCH1, NRG1, NTRK1, PAK1, PAX5, PAX8, PDCD1, PDCD1LG2, PDGFRA, PIK3CA, PIM1, PLAG1, PLAU, PLK1, PPARG, PPM1D, PRDM1, PTCH1, PTEN, PTPRD, RAC1, RACGAP1, RAD51, RB1, RBM10, RET, RHEB, ROS1, RUNX1, SERPINB5, SERPINE1, SF3B1, SGK1, SIRT1, SMAD4, SMO, SNAI1, SNAI2, SOX2, SPARC, SPINK1, STAT1, STAT3, SYK, TAF15, TAL1, TERT, TIMP1, TIMP2, TLR4, TMPRSS2, TOP2A, TP53, TP63, TRAF2, TRAF6, TSC1, TSC2, TTN, TWIST1, UBE2C, USP6, VCAN, VEGFA, VIM, XIAP, YAP1, ZEB1, ZEB2
Column: mmc2.xlsx-Major_Cancers_4GPT-Unnamed_20

Paper: PMC12461658 (part 1 of 4)
